Paper: PMC6317448
Gene lists read by software from the paper's tables and supplementary files (Rummagene). Names were converted to human gene symbols, whatever the organism studied; row order is not kept.

Column: annrheumdis-2017-212863supp010.docx-0-Representative_CPC_marker
Genes (84): ACTN1, ANKRD11, ANP32B, ASF1B, ATAD2, ATP6V0C, BIRC5, CCDC34, CDA, CDK1, CDKN3, CENPF, CENPK, CENPN, CENPU, CENPW, CLCF1, CLSPN, CMSS1, CPEB4, DEK, DHFR, DNMT1, DSG2, E4F1, EFHD2, EIF4E, EZH2, FASN, FIP1L1, G6PC3, GCLM, GID8, GLRX3, GPRC5A, H2AZ1, HMGB2, HNRNPA1, HTRA3, HUS1, HYOU1, IARS1, INO80C, IQGAP3, KIF11, KIF22, MACROH2A1, MAD2L1, MCM4, MCM7, MTFR1, NAA38, NQO1, NUP107, NUP98, NUSAP1, ODC1, PAF1, PANK2, PCLAF, PDXK, PHGDH, PPP6R3, RABGEF1, RAN, RANGAP1, RBBP8, RRM2, SLC2A1, SLC7A5, SRP68, STMN1, TES, TGOLN2, TINF2, TK1, TOLLIP, TPX2, UBE2C, UBE2N, UBE2S, UBE2T, UBR7, YWHAH

Column: annrheumdis-2017-212863supp010.docx-0-FC_marker
Genes (80): A2M, AHNAK, ANGPTL1, ARPC3, ARRDC3, ATP5MC2, CALD1, COL14A1, COL3A1, COL4A1, CREB3L1, CTSA, CUTA, DAB2, EBF1, ECH1, EID1, EIF4A2, ELAPOR2, ELK3, FIS1, GLT8D2, GSTK1, HES1, IBSP, IFI27, IGFBP7, LAMA4, LGALS3BP, MFSD1, MIEN1, MMP2, MRPS21, MXRA8, MYOF, NACC1, NDUFS4, NFIA, NFKBIZ, NFU1, NREP, PCGF3, PDE4DIP, PDGFRB, PDGFRL, PDLIM1, PIK3R3, PLAC9, PLTP, PRRX1, RAB32, RBMS3, RCN3, RGS16, RRBP1, SCARA5, SERPINF1, SH3BGRL, SIGIRR, SOX4, SP110, SPARCL1, SPCS1, SRPX, STING1, TCF4, THY1, TMED2, TMEM14C, TMEM179B, TNFRSF10D, TNRC6B, TRIQK, TSC22D3, TUBA1A, UACA, VMP1, ZBTB38, ZFP36L1, ZNF106

Column: annrheumdis-2017-212863supp006.docx-0-EC_marker
Genes (48): ACLY, BEX3, BHLHE40, CDH19, CHAD, CHRDL2, CLCF1, CNMD, CRYAB, CYSTM1, CYTL1, DSC2, ECRG4, FGF1, FGFBP2, FRZB, FXYD1, GIPR, GOT1, HAPLN1, ITPKC, LDLR, LDLRAD4, MSMO1, NEBL, NFATC2, P3H2, PDLIM4, RAMP1, RGS3, S100A1, S100A3, SCD, SCRG1, SERPINA5, SERPINA6, SLC29A1, SNORC, SPINT2, SRSF7, STK38L, TBCB, TF, TRAF3IP2, TSPAN2, UGP2, WIF1, ZNF365

Column: annrheumdis-2017-212863supp006.docx-0-RegC_marker
Genes (22): AEBP1, ASPN, CHI3L1, CHI3L2, CKS2, CLU, COL12A1, CRTAC1, DNAJA1, EFEMP1, GLRX, H2AZ1, HMOX1, HTRA1, IFITM2, IFITM3, LTBP2, NNMT, OSMR, SHISA2, SLC38A2, SOD2

Column: annrheumdis-2017-212863supp007.docx-0-Gene
Genes (173): ABI3BP, ACTN1, ACTR3, ADAMTS5, AKR1C2, AMOTL1, AMTN, ANKRD11, AOC2, ARHGAP21, ARPC5L, ASNS, ASPN, ATP13A3, ATP6V0A1, B3GNT5, BHLHE41, BMP6, C1orf198, C3orf52, CAPS, CAVIN1, CCT2, CDC42SE1, CDV3, CHAC1, CLCF1, CLMP, COL10A1, COL15A1, COL5A1, CRISPLD1, CRLF1, CTNNAL1, DCAF13, DDX21, DKC1, DKK3, DLGAP4, DNAJB4, DPT, EBNA1BP2, ECM1, EFEMP1, EIF3A, EIF3B, EIF3J, EIF4G1, ELL2, EPAS1, ERCC1, F5, FAP, FOSL1, GALNT15, GALNT16, GLIS3, GOLGA7B, GOT1, GPATCH4, GREM1, GSPT1, GTPBP4, HBEGF, HCFC1R1, HNRNPAB, HSPA9, IARS1, IBSP, IGFBP5, IGFBP7, ITGA2, KDELR3, KDM6B, KLHL21, KMT2E, LRRFIP1, MAPKAPK2, MAT2A, MEF2C, METRNL, MSN, MXRA5, MYADM, NARS1, NFATC2, NFIC, NICOL1, NIFK, NIP7, NKX3-1, NOLC1, NOP16, NOP56, NOTCH2, NPR2, ODC1, P3H2, PA2G4, PCGF5, PDCD11, PDGFRL, PDLIM4, PEA15, PGM3, PHLDA1, PLCG2, PNO1, PPIC, PROCR, PTPRE, PUM3, RASSF8, RELT, RFLNB, RPF2, RRP12, RYBP, S100A1, S100A4, SACS, SCIN, SEMA3C, SESN2, SFPQ, SGMS2, SLC14A1, SLC38A1, SLC4A7, SLC7A1, SLC7A2, SLC7A5, SMOX, SNX9, SOX11, SRPX2, SRSF2, ST3GAL1, STEAP1, STK17A, STK40, SYNJ2, TGFB1, TGFBI, TGFBR1, THBD, THBS3, THY1, TMEM50A, TMSB4X, TNC, TNFAIP6, TPPP3, TRIB1, TTPAL, TUBA1C, TUBB4B, TUBB6, TXNIP, TXNRD1, UBE3A, UPP1, UTRN, VEGFA, VSIR, WDR1, WDR43, WWP2, YARS1, YBX3, ZFP36, ZNF385B, ZNF593

Column: annrheumdis-2017-212863supp009.docx-0-Representative_CPC_marker
Genes (148): ACOT2, AKT1, ANLN, ANP32B, ANPEP, ARHGAP11A, ASF1B, ASPM, ATAD2, ATP6V0E1, AURKB, B3GALT4, BIRC5, BTBD6, C12orf75, CAP1, CAPG, CASP8AP2, CCDC34, CDC45, CDCA2, CDCA5, CDK1, CDKN3, CENPE, CENPF, CENPK, CENPN, CENPU, CENPW, CES2, CHAF1A, CKAP2L, CKS1B, CLSPN, CMSS1, CNPY3, COPE, DAZAP1, DEK, DHFR, DNAJC9, DNMT1, DTL, DUT, DYNC2I2, E4F1, EFHD2, ESCO2, EZH2, FASN, FBXW5, FIP1L1, G6PC3, GALK1, GGH, GID8, GMNN, GNAI2, GNB4, GRN, H4C3, HMGB2, HMGN1, HNRNPL, IDH2, IQGAP3, KATNBL1, KCNN4, KGD4, KIF11, KIF14, KIF22, KIF23, LMF2, LSM2, LSM4, MACROH2A1, MAD2L1, MAP2K2, MAPK3, MAZ, MCM4, MCM7, MED15, MRPL23, MRPL28, MTFR1, MTHFD1, NAA38, NCAPD2, NCAPH2, NDC80, NQO1, NSL1, NUCKS1, NUP107, NUSAP1, PAF1, PANK2, PAXX, PCLAF, PCNA, PEAK1, PHF19, PIMREG, PLEC, POLQ, PPP2R3A, PRSS23, PSME2, PSMF1, RABIF, RACGAP1, RAD51AP1, RANBP1, RANGAP1, RBBP8, RBX1, RECQL4, RRM1, RRM2, S1PR3, SHCBP1, SKA3, SLC39A3, SMARCA4, SMC4, SMC6, SSRP1, STIL, STMN1, STMP1, TFDP1, TGOLN2, TK1, TMSB4X, TPM3, TPX2, TUBB, TWF2, UBE2C, UBE2T, UBR2, UBR7, VPS29, YWHAH, ZNF367

Column: annrheumdis-2017-212863supp009.docx-0-Other_chondrocytes_marker
Genes (142): A2M, AHI1, ARC, ARID5B, ASS1, ATP6V0A1, ATP6V1D, BAG3, BCCIP, BEX3, BEX5, BIRC2, BNIP2, BNIP3, BTAF1, BUD31, C1S, CAPZA2, CCN6, CDC37L1, CDO1, CFB, CHD2, CHIC2, CHMP1B, CHORDC1, CLK3, CNPY2, COL9A3, COLGALT2, CP, CREB3, CUTA, CYB5D2, DDAH1, DDIT3, DDX21, DDX24, DNAJC10, DNAJC3, DNM1L, DST, EDIL3, EIF3I, ELK3, FGF2, FHL1, FIBIN, FUBP1, FXR1, FXYD1, GLDN, GLT8D2, GOLGB1, GPC6, GTF2B, H2AJ, HAX1, HERPUD1, HEXA, HSPA2, HSPH1, IFI27, ITGA10, ITPR2, JMJD1C, KIF9, MAGEH1, MAP2K6, MED13L, MFSD1, MINPP1, MLF1, MRPL32, MRPL50, NBPF10, NDUFS4, NFIA, NFKBIZ, NFU1, NIFK, NSRP1, NUB1, NUCLEOLIN, OAT, OS9, PAPSS2, PDE4B, PDE4DIP, PGM3, PIK3R3, PLAC9, PLPP5, PLXDC2, PODNL1, PRDX2, PSME4, PTN, RARRES2, RBM12, RNASE4, RPF2, RRBP1, RSL24D1, RSPO2, S100A1, S100B, SAR1A, SARAF, SEC24A, SERINC3, SLC25A32, SLC29A1, SLC4A7, SLC5A12, SOD3, SPCS1, SPPL2A, TAF7, TCEAL2, TIMP4, TMED4, TMEM263, TMEM39A, TMEM41B, TMT1A, TPD52L1, TPM2, TRPC1, TSPAN2, TSPYL2, TVP23B, TXLNG, TXNDC15, UBQLN1, UFM1, USP53, UTP11, VMP1, WWP2, YPEL5, ZBTB20

Column: annrheumdis-2017-212863supp011.docx-0-gene
Genes (336): AAMP, AASS, ABHD14A, ABI3BP, ADAMTS1, ADM, ADRM1, AKIRIN2, AKR1C2, AP2S1, APOD, ARL13B, ASPN, ATF3, ATF4, ATXN7L3B, AXL, BDP1, BLOC1S1, BRD2, BTAF1, BTG3, C1S, C6orf62, CALM1, CALU, CAPN2, CAV1, CAV2, CCNL1, CD109, CD151, CDC42EP3, CDC5L, CDK2AP1, CDK2AP2, CDON, CDR2, CEBPZ, CFAP20, CFAP298, CFH, CHRDL2, CIB1, CILP2, CKS2, CLIP1, CNBP, CNIH4, COL11A1, COL15A1, COL2A1, COL3A1, COL5A1, COL5A2, COL6A1, COL6A2, COL6A3, COMMD6, COMP, COX6B1, CP, CRCP, CREB5, CRIP1, CRISPLD1, CRYAB, CSGALNACT1, CSRNP1, CST3, CTHRC1, CUL3, CWC25, CYCS, DAB2, DDAH1, DDIT3, DDX24, DDX46, DDX5, DHRS3, DKK3, DMKN, DNAJA1, DNAJB11, DNAJC2, DNER, DSG2, DUSP1, EDIL3, EEF1A1, EEF1G, EIF1B, EIF3L, EIF4A3, ELL2, ELOVL4, ENPP1, ENY2, EPS8, ETS2, FCGRT, FGFR1OP2, FHL1, FMOD, FN1, FOSB, FRMD6, FRZB, FSTL1, GAA, GALNT1, GALNT18, GDF10, GEM, GLDN, GLO1, GMDS, GNG5, GOLGB1, GOLT1B, GPC6, GPR183, GPX3, GRINA, GRPEL1, HAPLN1, HCFC1R1, HEXB, HLA-A, HNRNPH3, HSPA2, HTRA1, HTRA3, ICAM1, IER5, IFRD1, IGFBP7, IMP3, ISLR, ISM1, IST1, ITGB1, JMJD1C, JUN, JUNB, JUND, KIAA1191, KIF9, KLC1, KRIT1, LHFPL6, LIMA1, LIMCH1, LMNA, LOXL2, LRRC8C, LSP1, LUM, MAF, MAFF, MAST4, MESD, METTL21A, MIA, MORF4L1, MPLKIP, MRFAP1, MRPL2, MRPL42, NASP, NBPF10, NCOA4, NDUFB2, NENF, NET1, NEU1, NFATC1, NGF, NOMO1, NQO2, NT5E, NXF1, OAT, ODC1, OGN, OMD, PACSIN2, PAPSS1, PARM1, PDCD6, PDE4DIP, PDIA4, PER2, PGAM1, PHLDA1, PIGT, PIN4, PKIG, PLAC9, PLOD1, PNISR, PNN, PNPLA2, POGLUT3, POLR1D, POLR2A, PPP1CB, PPT1, PROCR, PRR13, PSAT1, PSMD14, PWP1, RANBP2, RARRES2, RASD1, RBM25, RBM39, RCAN1, RDX, RHOBTB3, RPL10, RPL13, RPL14, RPL18A, RPL23A, RPL27, RPL27A, RPL28, RPL3, RPL30, RPL31, RPL32, RPL34, RPL36AL, RPL37A, RPL39, RPL5, RPL7A, RPLP0, RPLP2, RPS11, RPS12, RPS14, RPS15A, RPS18, RPS19, RPS21, RPS27, RPS28, RPS29, RPS4X, RPS5, RPS6, RPS6KA3, RPS8, RPSA, RSPO2, S100A4, S100A6, S100B, SAP18, SAT1, SBDS, SCARA3, SDHA, SERPINB9, SERPINE1, SERPINE2, SF3B2, SIVA1, SLC14A1, SLC16A1, SLC25A32, SLC25A36, SLC30A7, SLC5A12, SLC9D1, SLTM, SMC5, SMIM12, SMIM7, SNAI1, SNRPA1, SNRPB, SNX1, SPART, SPTY2D1, SRSF2, SRSF5, SRSF7, SSR3, ST3GAL1, STK26, STOML2, SVIL, SYNE1, TAF7, TCEAL2, TF, TGFBI, THAP5, THBS3, TIMM13, TM9SF2, TMED4, TMED9, TMEM165, TMT1A, TNC, TNFAIP6, TOB1, TPD52L1, TUBB4B, TXLNA, TXLNG, U2AF1, UBA52, UBC, UBE2L3, UQCC5, UTRN, WDR74, WSB1, XRN2, YIPF6, ZBED11, ZBTB21, ZBTB43, ZC3HAV1, ZFP36L1, ZNF24, ZNF585B, ZNF622, ZRANB2

Column: annrheumdis-2017-212863supp008.docx-0-HTC-A_marker
Genes (105): ABCA5, ADGRG6, AK4, AKR1C2, ALDH1A2, ALKBH5, APOD, BHLHE41, BNIP3, C1S, CBX5, CDO1, CFB, CFH, CHI3L1, CHRDL2, COXFA4L2, CP, CPAMD8, CSGALNACT1, CYBRD1, CYTL1, ECM2, EDIL3, EPB41L2, EPS8, FAM162A, FBXO2, FIBIN, FRZB, FST, FXYD1, GDF10, GLDN, GPC6, GREM1, HES1, HLA-B, IFITM1, IFITM3, ISM1, ITM2A, ITM2C, ITPR2, KCNAB1, KMT2C, LIMCH1, LTBP3, LVRN, MAP2K6, MBNL1, MPDZ, MT1E, MT1G, MT1M, MT1X, MTUS1, NEBL, NFIA, NFIB, NINJ1, NKTR, NPR2, NR1D1, NUCB2, OSMR, P4HA1, PARM1, PLAC9, PLXDC2, PPP1R3C, PRMT2, RARRES2, RELN, RERG, RNASE4, RSPO2, S100B, SBSPON, SEMA3E, SERPINA5, SLC25A37, SLC39A8, SLC5A12, SMOC2, SOD3, SRSF5, SSR3, SULF2, TCEAL2, TCEAL6, TF, TGFBR2, TGFBR3, TMT1A, TMX4, TNC, TPD52, TPD52L1, TXNIP, USP53, UTRN, WIF1, ZNF385D, ZRANB2

Column: annrheumdis-2017-212863supp008.docx-0-HTC-B_marker
Genes (184): ABHD2, ADAMTS2, AEN, AKIRIN2, ALPL, ANKRD28, ANP32B, AOC2, ARF4, ARID5B, ARPC2, ARRDC3, BIN3, BMP1, BMP6, BMP8A, BYSL, BZW2, C1QTNF3, CAPN2, CAPN6, CCDC124, CCDC127, CDC42EP3, CDKN1A, CHAC1, CNMD, COL10A1, COL11A1, COL1A1, COL1A2, COL6A1, COL6A2, COL6A3, COL9A1, COL9A2, COL9A3, CTHRC1, CTSA, CWC25, CYCS, DCAF13, DCUN1D5, DDX21, DDX39A, DNAJB11, DUSP14, EAF2, EEF2, EGR2, EGR3, EIF2S2, EIF4EBP1, ENPP2, EPYC, EZR, FABP5, FAM180A, FAM32A, FAM43A, FHL2, FOSL1, FRMD6, GADD45B, GJA1, GLIS3, GLRX3, GLUD1, GNPNAT1, GPC1, GPRC5A, GRN, HMGA1, HMGCR, HNRNPF, IBSP, IL11, IL17B, IQCB1, ITGA11, KCNN4, KCTD5, LAMA4, LMNA, LMO4, LOX, LOXL2, LOXL4, LRRC15, LRRC8C, MAP1LC3B, MAST4, MATN4, MEPE, MLF1, MMP13, MMP2, MOXD1, MRPL47, MSANTD3, MYADM, NCBP2, NEU1, NID2, NINJ2, NT5E, OCIAD2, OLFML3, OSTC, P2RX4, P3H2, PAPPA, PARK7, PDCD6, PDE4B, PDPN, PGAM2, PHLDA1, PLAUR, PMAIP1, PMP22, PNP, PPIC, PPP1R15A, PPP2CA, PSMC6, PTH1R, PTTG1, RAB31, RGS2, RGS3, ROPN1, RRP7A, RTN3, RUNX2, S100A4, SCUBE3, SDC4, SELENOW, SERINC5, SERPINH1, SERPINI2, SGMS2, SH3KBP1, SLC25A39, SLC31A2, SLC44A2, SMOX, SNRPB, SNRPB2, SNRPD1, SPON2, SPRY2, SRD5A3, STMN1, STMP1, SULF1, TALDO1, TARS1, TGFBI, TIMM13, TIMM8B, TIMM9, TMEM119, TMEM50A, TMSB10, TMSB4X, TNFAIP6, TNFRSF12A, TNNT3, TOMM34, TOP1, TPPP3, TSPAN2, TUBA1C, TUBB2A, TUBB4B, TXN, UBE2D1, ULBP2, VEGFC, VPS25, WDR1, ZYX

Column: annrheumdis-2017-212863supp005.docx-0-Gene
Genes (262): ABI3BP, ACTN1, ADAMTS2, ADAMTS5, ADM, AHNAK, AHR, AKR1C2, AMTN, ANGPTL1, ANPEP, AOC2, APOBEC3C, AQP1, ARID4A, ARL6IP1, ARRDC3, ASNS, ASPN, ATF3, ATOX1, ATP13A3, ATP5MC2, ATP5ME, ATP5PD, B3GNT5, BBLN, BHLHE41, BLOC1S1, BMP6, BRD2, C1orf54, C3orf52, C6orf62, CADM1, CAPS, CAVIN1, CAVIN3, CCN5, CCNL1, CDH13, CDKN2AIP, CDV3, CERCAM, CHMP1B, CHRDL2, CKS2, CLEC11A, CLK1, COL10A1, COL14A1, COL15A1, COL18A1, COL1A1, COL1A2, COL3A1, COL4A1, COL4A2, COL5A1, COL6A3, CRABP2, CRIP1, CRISPLD1, CRLF1, CRTAC1, CSRNP1, CXCL12, CYB5A, CYSTM1, DDIT3, DDX21, DKK3, DNAJB4, DPT, DPYSL2, DRAP1, DSC2, EBF1, ECM1, EHD2, EIF4A3, EIF4EBP1, EPHX1, ERCC1, ESD, F5, FAP, FBN1, FIBIN, FKBP1A, GALNT15, GALNT16, GLIS3, GNG11, GOLGA7B, GOT1, GPATCH4, GPNMB, GSTK1, H2AX, HCFC1R1, HES1, HEXIM1, HIGD2A, HMOX1, IBSP, ID1, ID3, IER2, IER5, IFI16, IFI27, IFI6, IFITM2, IGFBP5, IGFBP6, IGFBP7, ING1, INTS6, ISCU, ISM1, JUN, KIF9, KLF10, KLF2, KMT2E, LAMA4, LEPROT, LGALS3BP, LRRC15, LRRC8C, LY6E, MARCKS, MASTL, MCL1, MEF2C, METRNL, MGST3, MMP2, MT1E, MTHFD2, MXRA5, MXRA8, MYL9, MYLIP, NASP, NDUFS8, NFKBIA, NGF, NOP16, NOTCH2, NOTCH3, NR4A1, NR4A2, NT5E, NUFIP2, NXF1, OLFML2B, OLFML3, OSR2, OSTC, P3H2, PCF11, PDCD11, PDGFRA, PDGFRB, PDGFRL, PDLIM2, PER1, PHPT1, PLCG2, PLEC, PLK2, PLTP, PNRC1, POSTN, PPIC, PPP1R10, PPP1R15A, PRRX1, PRSS23, PSME1, PTGES, PTN, PUM3, RAB13, RAB31, RARRES2, RASD1, RBBP6, RFLNB, RGS16, RGS2, RHOB, RPF2, RSRC2, RSRP1, RSU1, RYBP, S100A1, S100A4, SCIN, SCP2, SELENOW, SEMA3C, SERPINF1, SERPINH1, SFXN3, SGK1, SLC20A1, SLC40A1, SLC4A7, SLC7A1, SLC7A2, SLIT3, SMOX, SNAI1, SNX9, SOX11, SPARCL1, SPRY1, SRPX, SRPX2, ST3GAL1, STEAP1, SULF1, TCEAL8, TCEAL9, TCF4, TENT5C, TF, TGFB1, TGFBI, THBS3, THY1, TIPARP, TMEM119, TMEM176A, TMEM50A, TMSB4X, TNC, TNFAIP6, TOB1, TPM1, TPM4, TPPP3, TRA2A, TRA2B, TRAPPC1, TSC22D2, TSPYL2, TUBB4B, TXNRD1, UACA, UPP1, VAMP5, WSB1, WWP2, ZFP36, ZFP36L1, ZFP36L2, ZNF395
